Source: Rummagene, which extracts columns of genes from supplementary tables. Genes are given as human symbols even where the study used another organism, and not in the table's order.

Genes (7): NR1H4, SOX9, JUN, FOXJ1, PITX2, MEF2A, MYC
Column: 12859_2017_Article_1636.nxml--Unnamed_0
Caption: 4a, b show the changes in TFA strengths between wild-type and knock-out mice at E**1**  TFs showing significant changes in interaction strength between wild-type and knock-out miceEBF1GATA1 ~6FOXM1MEF2NF-κBSOX9PITX2FOXJ1FXRc-JUNMYC

Genes (7): MYC, FOXJ1, EBF1, NR1H4, PITX2, FOXM1, SOX9
Column: 12859_2017_Article_1636.nxml--Unnamed_2

Paper: PMC5471961
